Paper: PMC11310876
Gene lists read by software from the paper's tables and supplementary files (Rummagene). Names were converted to human gene symbols, whatever the organism studied; row order is not kept.

Column: jcav15p4985.nxml-Table_2-Gene
Genes (12): ACSM5, ANXA5, CTSL, HPGDS, HS3ST2, MRO, P2RY12, P2RY13, PPM1M, RNF130, SDCBP, TNFRSF13C
